Paper: PMC4893630
Gene lists read by software from the paper's tables and supplementary files (Rummagene). Names were converted to human gene symbols, whatever the organism studied; row order is not kept.

Column: srep27357-s4.xls-GO_BP_Up__regulated_B2-Unnamed_8
Caption: Supplementary Data 3
Genes (13): PPARG, SLC60A2, NTRK3, GATA4, OPRK1, TBX18, NEUROD4, KITLG, BLVRB, VIM, TSC2, KLHL6, POT1

Column: srep27357-s4.xls-GO_MF_Up_regulated_B2-Unnamed_8
Caption: Supplementary Data 3
Genes (14): ZXDA, NTRK3, KITLG, BLVRB, GCNT7, PPARG, PLEKHA5, TBX18, GATA4, C1GALT1, POT1, TSC2, B3GNT2, OPRK1

Column: srep27357-s4.xls-IP_Up__regulated_B2-Unnamed_8
Caption: Supplementary Data 3
Genes (10): OPRK1, GATA4, THAP4, PPARG, POT1, NEUROD4, NAAA, KITLG, TSC2, NTRK3

Column: srep27357-s4.xls-IP_Down_regulated_B2-Unnamed_8
Caption: Supplementary Data 3
Genes (42): AP3D1, BACE1, COG4, ZNFX1, ADRA2A, NIP7, ADGRB2, HP, MEP1B, CHRM3, TNFRSF9, MINPP1, SELP, SVEP1, CLCA2, SOD1, TSHR, CHDH, PPARD, SSTR4, BBS2, AP2A2, SLC9A7, DHH, GHSR, NOTCH3, WNT16, S1PR3, KCNA1, BDNF, BHMT, CNFN, STAB2, PKD1, CD36, YJEFN3, GJC1, UBA7, NOTCH2, PRSS36, DDC, ZFYVE16

Column: srep27357-s3.xls-GO_BP_Up__regulated_A2-Unnamed_8
Caption: Supplementary Data 2
Genes (26): A1CF, DUOX1, CUBN, DPP4, SCN2B, LY6E, PKD1L1, BHMT, PIM3, BMPR1B, TSC2, FKTN, NEUROD4, POLRMT, SEMA3C, CLDN19, CKM, TNNC1, SELP, HS3ST3B1, TNFSF13, SLC11A2, KITLG, TTN, LHX4, CETP

Column: srep27357-s3.xls-GO_MF_Up__regulated_A2-Unnamed_8
Caption: Supplementary Data 2
Genes (20): TNNC1, HS3ST3B1, MTMR1, ENGASE, P4HA3, CKM, TTN, DUOX1, SEMA3C, HRH2, A1CF, BMPR1B, CHRNA7, CETP, SPR, KITLG, BHMT, SELP, SLC11A2, CUBN

Column: srep27357-s3.xls-IP_Up__regulated_A2-Unnamed_8
Caption: Supplementary Data 2
Genes (18): PPP5C, HRH2, SPR, HMCN1, ADGRB1, NEUROD4, KITLG, UTRN, CYP2U1, GJA4, BHMT, SLC11A2, OPRK1, TSC2, PKD1L1, SELP, CETP, A1CF

Column: srep27357-s5.xls-GO_BP_Down_regulated_B2-Unnamed_8
Caption: Supplementary Data 4
Genes (28): PIAS4, GSTM2, FOLR2, TNFSF13, PTPRC, STK3, APAF1, PCDH15, ALMS1, CHDH, PHF2, CLEC3B, TERF2IP, CYP3A4, BCL6, SLC11A2, FUT8, PTPRE, NAA35, GHSR, SEMA6A, MFGE8, A1CF, NLRC5, NTSR2, GJC1, ITLN1, PRSS12

Column: srep27357-s5.xls-GO_MF_Up__regulated_B2-Unnamed_8
Caption: Supplementary Data 4
Genes (34): CCKAR, COL12A1, THBS1, CHIT1, NPTXR, TRAPPC10, CYP7B1, CHST8, UCK1, TDO2, SLC46A1, KLRK1, POU3F4, POFUT4, SSTR2, EBI3, RYR3, PIP5KL1, MARCO, GNRH1, ALDH1A2, PXDN, TACR2, PPARG, LRP1, IL1RAPL2, CHRNA3, MLH3, B4GALT3, STS, SLC35A3, CUBN, ABCC4, SLC36A1

Column: srep27357-s5.xls-GO_MF_Down__regulated_B2-Unnamed_8
Caption: Supplementary Data 4
Genes (14): CYP3A4, PIAS4, PDE10A, ENGASE, MFGE8, CHDH, NTSR2, STK3, GHSR, A1CF, PHF2, SEMA6A, FUT8, SLC11A2

Column: srep27357-s5.xls-IP_Up__regulated_B2-Unnamed_8
Caption: Supplementary Data 4
Genes (33): FRAS1, SEC14L4, PIP5KL1, CHIT1, CCKAR, ABCC6, POFUT4, TBX6, PXDN, PRSS36, PKD1, ADAMTS9, UCK1, PPARG, LAMA3, SLC35A3, GRM1, GNRH1, NPTXR, POU3F4, IL1RAPL2, DCDC2, CTSF, SSTR2, MBTD1, TACR2, MLH3, FN1, TRPM6, RYR3, PIK3CD, B4GALT3, ABCC4

Column: srep27357-s5.xls-IP_Up__DOWN_B2-Unnamed_8
Caption: Supplementary Data 4
Genes (15): FUT8, A1CF, SLC11A2, APAF1, GSTM2, CHDH, GJC1, DCLK1, GHSR, NTSR2, PTPRC, PTPRE, CYP3A4, SVEP1, SPTB
